Paper: PMC7838672
Source: Rummagene, which extracts columns of genes from supplementary tables. Genes are given as human symbols even where the study used another organism, and not in the table's order.

Column: OR-24-205.nxml--Primer
Caption: 9, and GAPDH (glyceraldehyde-3-phosphate dehydrogenase) were designed and synthesized by Invitrogen (Carlsbad, CA, USA) (**Table 1**)  Sequences of Real-Time PCR PrimersGAPDHE-cadherinSLC39A5Cyclin D1COX2Bcl-2VEGFMMP9
Genes (6): SLC39A5, MT-CO2, VEGFA, MMP9, GAPDH, BCL2
